Gene lists read by software from the paper's tables and supplementary files (Rummagene). Names were converted to human gene symbols, whatever the organism studied; row order is not kept.

Genes (12): OPA1 MIEF1 OPA3 YME1L1 DNM1L RTN4IP1 AFG3L2 TMEM126A ACO2 MCAT SSBP1 MECR
Column: ijms-26-03892.nxml-Table_1-Gene

Paper: PMC12027957
